Paper: PMC6592236
Source: Rummagene, which extracts columns of genes from supplementary tables. Genes are given as human symbols even where the study used another organism, and not in the table's order.

Column: kccy-18-10-1612696-s003.docx-0-Gene
Caption: Supplemental Material
Genes (8): COPS2, COPS3, COPS4, COPS5, COPS7A, COPS7B, COPS8, GPS1
